Gene lists read by software from the paper's tables and supplementary files (Rummagene). Names were converted to human gene symbols, whatever the organism studied; row order is not kept.

Genes (88): MTOR SLC2A1 CISD1 ACACA TNF HSPG2 TRPV1 DSCAM FPR1 HMOX1 BDNF EGR1 APP PALS1 APOE ADORA2A IL1B CTSB TRPA1 ADORA1 MECP2 HSD17B4 PTEN AGTR1 STXBP1 STAT3 HIF1A PCSK9 NRAS TSC1 CRH PPARA NEIL1 MBNL2 GDF11 MYLK PPARG NOS2 SNCA DLG2 ACOX1 CLCN2 IL6 HMGB1 STC1 SAA1 MAPT INS UCP2 CEBPB NPAS4 ABCD1 BAX PTPN1 PTH DPP4 IDO1 SLC6A4 PTGS2 NKX2-1 ERBB2 TPH1 KCNJ10 NR3C1 EDN1 ADAM10 NOS1 IGF1 CRB2 GRN RELN MAPK14 KDR ZEB2 VEGFA SIRT1 IMMT PPID PTCHD1 NGF DMD SUMO1 CTNNB1 NPY PLAT OPRK1 FOXG1 FN1
Column: mmc1.xlsx-Fig_2-Name

Genes (163): HIF1A SOD1 TH INS PGR MTOR CAT TGFBR2 UNC45A MYH6 PTCH1 EDN1 DMD KL ACE2 ZNF148 CST3 EGFR NT5E THBS1 GDF9 ARHGAP18 NPPA PTGS2 SOST ADAMTS5 MMP13 LOX PRKCB AGTR1 LTBP3 THEM4 SETD7 SHBG OXT SMAD3 ACE MAPK3 TNF HMGCR AKT1 PTH GH1 LGR6 BSG EDNRB HSD17B1 IL1B HAND2 FN1 CYBB PRL VCAM1 PRDX2 ADRB1 SLC5A2 CLOCK MBL2 CELA1 TMBIM1 AGTR2 CTSC IRS2 APP RUNX3 PRMT1 MAPK8 LHCGR PAX3 CRH CXCR2 MAPK1 HSD17B7 IL6 PLAT ADAMTS1 MMP2 AMH RAP1GDS1 APOE ACTA2 FGF21 MFAP5 SIRT1 EDN2 JAK2 FGF10 RB1 NOS2 KLF15 EDNRA TGFBI COL1A1 SET APOA1 LYVE1 TGM2 XDH MDM2 MMP9 TP53 PLAU NPPC CYP19A1 F2RL1 EPO VDR INSR ELN CXCL8 ESR1 TNFRSF1A LGALS3 COL5A2 PROC EGR2 SERPINA1 TBX1 VEGFA EPHA7 LRP1 COL1A2 BMP15 NR3C2 SMAD4 TGFB1 PPIA CTNNB1 PTX3 ADORA2A ADIPOQ FBN1 ACAN CCND2 COL17A1 DGCR8 FGF8 TLR2 ADAM10 FBLN5 IGF1 SERPINE1 IL11 KISS1 STAT3 PPARG NRIP1 GZMB POLDIP2 NR5A2 ACOD1 LEP PLK1 ALMS1 TNNC1 NOTCH3 FOXI3 SNAP29 RCAN1 BMP2 ESR2 ATG5 TGFB2
Column: mmc1.xlsx-Fig_3-Name

Paper: PMC11327532
